Paper: PMC9095904
Source: Rummagene, which extracts columns of genes from supplementary tables. Genes are given as human symbols even where the study used another organism, and not in the table's order.

Column: DataSheet3.CSV--ENSEMBL
Caption: Click here for additional data file
Genes (300): C2orf81, LRRN3, CXCL2, KIFC3, LENG8, BEND4, CXCL5, S1PR3, GCA, HPSE, G0S2, FPR2, LRG1, PF4V1, IL1A, GJA3, LAMB2, STEAP3, EGFL8, CKB, ZNF618, FCRL1, DLEU7, ARHGEF5, OSM, CLIP3, SLC26A1, TPST1, ZNF540, NOD2, CXCL6, IL10, OLIG2, HRH1, BLK, HTRA1, PTAFR, PMP22, MET, PRR16, PLEK2, ELANE, HK2, TCF19, GSDME, ITGAV, PTGS2, ENAH, CSF3R, SIGLEC12, OLR1, KCNQ4, GGT5, DCUN1D3, VCAN, ABCB4, AZU1, SIRAL2, PLXNA2, NHSL3, PDLIM7, ADAMTS14, DOK3, C1QTNF1, KCNMB1, GADD45G, SNAI1, SLC6A16, MOB3B, PEG10, BCAT1, ALPK2, TBC1D16, HECW2, PAPSS2, SLC16A10, EMP1, SERPINA1, HSPA6, UPP1, VEGFA, PLSCR1, KRT73, UPK3BL1, PCDH9, HAS1, PLAUR, LRMDA, CATIP, CD19, GSTM3, CEBPB, HBEGF, CXCL13, RHBDD2, UPK3BL2, MICU3, SSPN, FPR3, SLC25A37, SIGLEC5, MMP14, CLMB, RADX, NTSR1, CD300LF, SLPI, MRC1, LIF, TNIP3, PDE4A, DSC2, FCGR2A, ITGB8, CYP2S1, HK3, GLYATL1B, AGPAT1, FCGR2B, ARG1, KRT5, DYSF, CISH, CXCL3, SEPTIN10, LIN7A, BTLA, APBA2, TMEM176B, ANGPTL1, CLDN23, CXCL8, TREM1, TMEM176A, ANXA3, OLIG1, QPCT, MFGE8, IL24, CRISPLD2, COXFA4L3, KCNN3, PUS7, FOSB, IL6, HEMK2, EPGN, STEAP1B, CD79B, DCPH1, CCDC170, SCN1B, FGD4, TLR2, MELTF, ARHGEF10, SOCS3, GPR84, SLC22A4, SMPDL3A, SLC11A1, ZFP30, CA12, PREX2, MS4A3, LAMC1, KREMEN1, GNA15, ABCA1, PADI4, CCM2L, OR2A1, IL1B, TBC1D9, SERPINB10, TGFA, CD300E, RALGPS2, CD300C, FNDC3B, CCL20, SIRT3, GATD3, GJB2, PADI2, PRAM1, NAMPT, CATSPER2, HS3ST3B1, SPDYE2, C11orf65, NRXN2, CLEC4A, TPM2, TMEM150C, PLD1, LIPA, RETN, TMEM52B, SPRED1, CAPG, STAC, LRP6, LAMB3, CAPN12, PWP2, ADM, HDGFL3, SEMA6B, PAX5, F3, CCL23, SBNO2, SOCS2, S100A8, MYO1B, MAP1LC3A, EREG, NRP1, IGSF3, PDPN, SPDYE6, SIRPB1, MCEMP1, NCS1, KLHL14, SERINC2, CTSL, SLC44A1, SHROOM3, SOWAHC, SPHK1, MXD1, TCL1A, TNFRSF8, MMP19, FAM124A, FAM111B, IL19, PLAU, NPIPB11, SMOX, ITGA9, IL3RA, PTGFRN, L1CAM, CCL7, CCL2, IL23A, FPR1, THBD, MPO, ADGRE3, PPM1H, TNFSF13, DAB2, IRS1, HLA-DOA, RAB27B, NSUN7, NUSAP1, ACTN1, COL17A1, LRRC38, CXCL1, SH3PXD2B, ATP13A3, CARS1, GLYATL1, DIPK1B, STOX2, CLEC4D, NEFH, NINL, RGMB, LILRB4, SPATC1, MMP9, PPIF, BAIAP3, IVNS1ABP, B3GNT5, REXO5, CD93, ZNF860, IL2RA, TMEM45B, CHI3L1, SFXN2, ZNF607, SERPINE1, MAOA, HES1, LTBP2, VDR, SERPINB9, ABCG1, TNS1, IFT172, SLC7A7

Column: DataSheet3.CSV--SYMBOL
Caption: Click here for additional data file
Genes (313): SPATC1, GATD3, KCNMB1, NUSAP1, MMP19, NHSL3, PLEK2, VCAN, KIFC3, CXCL3, DSC2, CCM2L, IL10, ZNF607, CCL2, CD93, SOCS2, CLEC4A, MMP9, NSUN7, CXCL5, CD300C, HEMK2, CYP2S1, CLMB, IVNS1ABP, PDPN, IRS1, HK3, CARS1, STAC, CKB, HSPA1B, BCAT1, S1PR3, G0S2, KRT5, CXCL13, PLD1, PMP22, SPDYE6, SOCS3, CRISPLD2, KRT73, CXCL2, PRAM1, CD300LF, IL23A, HRH1, IFT172, CSF3R, QPCT, NTSR1, CAPG, HECW2, POLR2J3, MPO, ZNF618, OLR1, ATP13A3, PLSCR1, IL1A, HDGFL3, DIPK1B, MICU3, ADM, SLC16A10, DDX52, IL6, KCNQ4, FNDC3B, HTRA1, LRRN3, TMEM176B, GGT5, LRMDA, OLIG1, C1QTNF1, HSPA6, BEND4, CATIP, SIRT3, NAMPT, NOD2, CXCL8, MMP14, STOX2, PADI2, PPIF, CCL7, TCL1A, TPM2, MFGE8, CATSPER2, FOSB, RGMB, ITGAV, GJB2, IL3RA, ALPK2, ZNF540, LAMB2, ARHGEF10, SOWAHC, TBC1D16, PAPSS2, TMEM45B, RALGPS2, SLPI, OSM, DDR1, REXO5, TNS1, DLEU7, SFXN2, C6orf47, CISH, ELANE, ZBTB22, F3, SIRPB1, RETN, SSPN, HPSE, DOK3, GCA, UPK3BL1, L1CAM, GSDME, SERPINB10, ARG1, STEAP3, ABCB4, NEFH, PEG10, PLXNA2, RHBDD2, STEAP1B, EPGN, SEPTIN10, FPR1, SLC25A37, NPIPB11, PTGFRN, OLIG2, HES1, SBNO2, SLC7A7, PPM1H, TNFRSF8, ARHGEF26, ITGB8, EMP1, LRRC38, FAM111B, ABCA1, IL24, TMEM176A, TREM1, MYO1B, HS3ST3B1, UPP1, MCEMP1, SHROOM3, PTGS2, KCNN3, CLEC4D, SLC22A4, FAM124A, PWP2, HAS1, ADAMTS14, SMPDL3A, CEBPB, PREX2, FGD4, BTLA, SERINC2, CTSL, LIN7A, TPST1, ZNF860, DLL1, NRXN2, ADGRE3, CLIP3, HLA-DOA, GLYATL1, CD79B, FCGR2B, PLAU, HK2, PF4V1, SERPINA1, SLC44A1, EGFL8, SERF1B, ANGPTL1, SLC6A16, CD19, PCDH9, RADX, UPK3BL2, ENAH, MS4A3, NRP1, IGSF3, KLHL14, PDLIM7, HBEGF, PADI4, ACTN1, LRG1, CCDC170, CD300E, SIRAL2, ITGA9, MRC1, CA12, PRR16, ABCG1, THBD, S100A8, LTBP2, GSTM3, BAIAP3, MET, SLC26A1, CCL20, ZNF85, LIPA, TLR2, MAOA, AZU1, VEGFA, PLAUR, CXCL6, SLC11A1, CLDN23, SEMA6B, ALOX5, SPHK1, PTAFR, DYSF, GPR84, FCGR2A, EREG, CXCL1, AGPAT1, NINL, PUS7, CCL23, SIGLEC5, C11orf65, IL1B, SPRED1, VDR, NCS1, MELTF, OR2A1, ANXA3, TBC1D9, GNA15, SIGLEC12, APBA2, RAB27B, GJA3, MPIG6B, SERPINE1, COXFA4L3, MXD1, LRP6, SCN1B, CHI3L1, PDE4A, SNAI1, ARHGEF5, ZFP30, COL17A1, MSANTD3-TMEFF1, C2orf81, LAMC1, B3GNT5, MAP1LC3A, TMEM52B, SERPINB9, FPR3, TNIP3, DCUN1D3, TGFA, LENG8, PAX5, FPR2, KREMEN1, LAMB3, DCPH1, LILRB4, IL2RA, BLK, SH3PXD2B, LIF, SMOX, TNFSF13, IL19, TCF19, SPDYE2, DAB2, CAPN12, TMEM150C, GADD45G, MOB3B, FCRL1, GLYATL1B
